Paper: PMC10969787
Source: Rummagene, which extracts columns of genes from supplementary tables. Genes are given as human symbols even where the study used another organism, and not in the table's order.

Column: genes-15-00352.nxml-Table_1-Gene
Genes (13): COMT, CYP2B6, CYP2C19, CYP2C9, CYP2D6, CYP3A5, CYP4F2, DPYD, IFNL3, NUDT15, SLCO1B1, TPMT, VKORC1
